Paper: PMC7936451
Gene lists read by software from the paper's tables and supplementary files (Rummagene). Names were converted to human gene symbols, whatever the organism studied; row order is not kept.

Column: 13287_2021_2227_MOESM3_ESM.xlsx-Differentially_expressed_PRO-Sample_Name
Caption: heatmap. The Volcano Plots in Fig. 5d showed differential abundance between samples. We identified **2**  Additional file 3: Table S2
Genes (14): ACTA1, AHSG, CDV3, COX5B, CPT1C, CSRP2, FN1, HBB, HSPB6, LRP1, MYL6, SCN2A, UBE2M, WNT5A

Column: 13287_2021_2227_MOESM3_ESM.xlsx-Differentially_expressed_PRO-Gene
Caption: heatmap. The Volcano Plots in Fig. 5d showed differential abundance between samples. We identified **2**  Additional file 3: Table S2
Genes (21): ACTA2, AHSG, CDV3, COL5A1, COX5B, CSRP2, CTSL, FN1, GOT1, HBA1, HBB, HSPB6, HSPH1, LRP1, MYL6, PNP, PSAP, PSAT1, THBS1, UBE2M, WNT5A

Column: 13287_2021_Article_2227.nxml--GENE
Genes (5): ACAN, GAPDH, POU5F1, SOX2, SPP1
